Paper: PMC6902674
Source: Rummagene, which extracts columns of genes from supplementary tables. Genes are given as human symbols even where the study used another organism, and not in the table's order.

Column: fj.201900932R.nxml--Gene
Caption: sequences of the specific primer pairs used in real-time PCR quantification are listed in **Table 1**  Primer sequences for real-time RT-PCR analysis of RPTKs and PTK7ForwardFGFR1FGFR2FGFR3FGFR4FGFRL1FLT1KDRFLT3FLT4c-KITPDGFRBCSF1RPTK7GAPDH
Genes (13): CSF1R FGFR1 FGFR2 FGFR3 FGFR4 FGFRL1 FLT1 FLT3 FLT4 GAPDH KDR PDGFRB PTK7
